Gene lists read by software from the paper's tables and supplementary files (Rummagene). Names were converted to human gene symbols, whatever the organism studied; row order is not kept.

Genes (294): POLR3G, ZMYND11, CCDC150, PHLDB2, SUGCT, STRN3, LIPM, NEBL, NHLRC3, PHF14, DNAI7, DYNC2LI1, MSRB3, GFM1, HSDL2, GLI3, RPRD2, ECM2, UBXN7, APAF1, RABGAP1L, APLF, FCHO2, CEP95, CIP2A, CEP128, NAA35, STAG1, FAM185A, TGFBR1, CDK5RAP2, KMT2E, NSF, CIT, PREX2, EPHA4, DIAPH3, ATRNL1, EIF4E3, MYEF2, CWF19L2, INTS8, EML5, ATF7IP, WDR48, UBE3A, CCDC186, CGNL1, MTUS1, PRDM5, TLK2, LEF1, THADA, MLLT10, VPS54, CEP135, LUC7L3, SRSF1, RASA2, IFT74, CARF, ARHGAP6, TEX9, HECW2, BASP1, ASH1L, AFF1, MORC3, QSER1, MTMR12, BRD10, ABI3BP, STIP1, FSIP1, SMC5, EML6, ZNF652, DOCK7, ELF4, LARP7, SLTM, EIF5, SYNE2, MLLT3, TNPO1, BAZ2B, TBC1D15, ITGA6, KCNN2, SUSD1, ANO6, HCFC2, ZNF451, PDS5A, ATAD2, NPAS3, STAU2, SYNRG, NKTR, ATP13A3, STRBP, IFT80, KAT2B, NCKAP1, HOMER2, WDR44, FBXL20, KALRN, UTRN, QKI, KANSL1L, DDHD1, SPIRE1, LIMS1, DENND1B, RNF111, TOP2A, ADGRG6, MRPL1, RASEF, VAV3, SPAG9, RCOR1, AHI1, ARHGAP12, NOD1, SCEL, SLC12A2, SUPT16H, ARHGAP28, CTDSPL2, XPA, SEMA3E, UBAP2, DEUP1, TAOK3, CCDC191, HIPK3, STK3, TMEM38B, UBP1, NFIX, AUH, SMC6, DYNC1LI1, GCFC2, LCA5, DNM3, STYX, GALNT1, KIF27, CSNK1G3, CDC42BPA, WDR70, FBXL17, CAST, PPIL4, ZNF207, MYO9A, HNRNPR, MIER1, ATRX, RMND5A, RNF150, NF2, TTC3, MAP3K5, DDX46, PHF3, EEA1, ARIH1, SMAD2, TMEFF1, HBP1, SLC8A1, EIF4G3, SRBD1, PCNX1, RAPGEF6, TPM4, VRK1, AP3S1, IQGAP1, RELCH, SUCO, DCUN1D4, CLTRN, CEP70, PTBP2, SEMA3A, MOB1B, ADAM32, MPDZ, TOR1B, USP15, SDCCAG8, ASAP1, PIBF1, NSUN6, OTUD4, GPCPD1, TANC2, ARID2, PDGFD, SIK3, CREB5, VPS8, VEGFC, GXYLT1, ZC3H13, RNF214, GOLM1, PLEKHH2, CEP44, RALGAPA1, FOXJ3, LYAR, TTC39B, EXOC6B, CLSPN, CNKSR3, NECTIN3, ERI1, FBXW8, CD109, RUNX1T1, CCDC18, SBF2, GOLGA4, SNX27, ALKBH8, OTUD3, MAN1A2, SLC25A26, RABGAP1, ASPH, TTLL7, CEP63, AGTPBP1, IRAK3, ATP8B4, EPB41L4A, UBE2Q2, STX18, HELLS, MARK1, PARG, ZC3H6, RANBP17, RAB8B, TMEM165, HMMR, NCOR1, PCM1, IL33, NBN, PIK3C2G, SS18, PPP3CC, TJP2, NRDC, UVRAG, RIPK1, DLC1, OTUD6B, GJC1, NIPBL, GIGYF2, SLC26A7, STXBP3, POLR3D, ACTR6, MGA, VCAN, SLC35D2, DCAF13, RPS6KA1, MYO1D, TMED5, CDH1, LMNB1, SMG7, PUS7, PDCD6IP, PPA2, SMARCC1, FMNL2, GDI2, KATNAL1, UBE3D, KIF16B, FOXP1, TBK1, IFT25
Column: 12864_2020_6599_MOESM3_ESM.xlsx-Table_S3A-Unnamed_9
Caption: Based on the criterion of differentially-expressed circRNAs, clustering maps (Fig. **3**)  Additional file 3 : Table S3. Differentially expressed circRNAs in the three comparison groups. (Table S3A: Birth compared to E90d; Table S3B: Birth compared to E120d; Table S3C: E120d compared to E90d)

Genes (362): PPFIBP1, TMEFF1, XPO5, GINM1, B4GALT6, MPDZ, SRGAP2, PPA2, HERC1, SEMA3A, BAZ2B, SLTM, CEP85, ATRX, ARHGAP12, SHTN1, TDRD3, SANBR, CCDC171, PTBP2, TMEM165, MTMR12, TET1, LASP1, SMC4, TUT7, SEMA3E, SMAP1, CCDC88A, HACE1, NBR1, MALT1, MTRF1, ZNF207, TTC3, RPAP2, MSH3, FRMD4A, ZFP30, LUC7L3, ACBD6, ATXN10, SUCLG2, CCDC150, PLEKHH2, ZCWPW2, DYNC1H1, STAG1, FAM13B, ESRRG, RPS6KA3, FHOD3, FAP, RAB8B, KIF13A, G2E3, STK3, CNKSR3, RAD50, R3HDM1, PRELID2, GJC1, CDYL, GIGYF2, ZC3H13, KLF8, TBC1D32, SKAP2, CCDC112, RFX3, STRN3, SERINC5, ZC3H7B, PLCB1, OXCT1, PDE5A, SS18, DNAJA4, ACAP2, TOX, ZEB1, BRD10, IFT74, GRHL2, PANK3, KIF5B, SESTD1, MYBL1, AUH, ADGRA3, RNF115, POLR3D, ARHGEF7, LMO7, HFM1, PHF20, EAPP, SFMBT2, ZNF114, EPB41L4A, ITGA8, ABI3BP, IVNS1ABP, UBXN7, AAK1, EML4, APAF1, PRKAA2, NEK7, IRAK3, TBC1D5, AEBP2, NCKAP5, ZC3H8, DNAI4, LAMA1, GKAP1, MIB1, PLOD2, CDC14B, PIK3C2G, TBC1D19, PNPLA8, SUGCT, STAU1, ORC6, PRRC2B, ZNF385D, ATP9B, CSPP1, HIPK1, LVRN, ADAMTS12, MARK3, ABCC9, AGTPBP1, BRWD1, MIER1, TRPS1, PIAS1, GOLIM4, YES1, HLTF, AP3S1, LARP1B, CDK5RAP2, ANKIB1, VPS8, MTUS1, SPATS2L, CTDSPL2, POLR3G, HSDL2, ENOX2, RPAP3, NSF, NR3C1, SLC25A26, PRIM2, LRRFIP2, DNAJC2, NUP153, RPRD2, CEP44, RBPJ, LARP7, MRE11, NGLY1, SYDE2, CEP135, DNMBP, PTPN13, KANSL1L, RNF13, GRK3, LIPM, SLC4A7, SBF2, TRMT11, CEP128, CCDC18, ADAMTS5, MED6, RPS6KA5, THADA, FOXP1, PHF10, RBMS1, ATP13A3, NHLRC3, COP1, NCKAP1, TLK2, DNM3, SNX9, RAPGEF2, DNAI7, CEP112, LRRC49, WASHC4, PARG, UTRN, SNX4, NIPBL, SAE1, QSER1, AKT3, THNSL2, ASPH, EBF1, TPM4, IFT80, FCHSD2, CTPS2, GUCY1A2, DOCK11, SENP6, ST7L, TBC1D2B, KIF16B, QKI, GFM1, BICC1, PCM1, STAU2, CASK, USP25, FAM228B, CYRIB, NEBL, CHAF1B, STRBP, ORC2, STK38, ATAD2, KIF3A, PGGT1B, TDP1, ZNF451, JAM2, UTP6, CCNI, STX18, NOD1, TFDP2, RIC1, MAP3K5, CDC42BPA, WWC2, AVL9, IFT81, PPP1R21, SLC35D2, LAMB1, ZMYND11, RHEB, CHD2, KIAA0753, UACA, HSPA4, VPS13B, SMC6, TNPO1, PPP2R3A, CDK17, CLTA, RGL1, CREB5, UVRAG, SYNE2, UBE3D, ZMYM6, RMND1, PARP11, MLLT10, SAMHD1, SLC12A2, DIAPH2, GOLM1, KAT7, TRIM24, CLTRN, FGD4, PDS5B, CREB3L2, PARD3, PARD3B, SOX6, CNTLN, IBTK, SYNRG, ATP8B4, IMPG2, XPA, RALGAPA1, ATE1, AFF1, DPP8, ATRN, PNISR, BCAT1, BNC2, LRRCC1, RBM5, PDGFD, MVB12B, TBCA, PSPC1, FBN2, CENPC, KAT2B, DKK3, FGL1, TCF12, DENND1B, EXOC5, KIAA0232, ULK4, AFF2, ARHGAP28, UBAP2, ASH1L, SCML2, RAB23, OSGIN2, TGFBR3, RUNX1T1, SRGAP1, NABP1, HCFC2, DLG1, ALMS1, KIF27, CCDC90B, ARL13B, RNF111, TEX9, BLTP3A, RASA2, NAP1L4, GTF2I, ANKRD12, ARHGAP32, MNS1, WDR76, TOMM70, DCUN1D4, ROCK1, USP15, TFRC, NRDC, ARID2, KMT2E, SMARCC1, SLK, ITGB3BP, ASAP2, SDCCAG8, ADGRL3, RNF214, SACM1L, PIBF1
Column: 12864_2020_6599_MOESM3_ESM.xlsx-Table_S3B-Unnamed_9

Genes (394): PARD3, SLC9B1, PCDH7, WASHC4, CDK19, RAB23, NGLY1, DENND1B, CEP57L1, CCDC191, PCM1, CEP128, MNAT1, SAE1, SLC12A2, GLIS3, AFF2, DBF4, ERC1, MRE11, UBN2, KNL1, KMT5B, DEUP1, PDE5A, SNX27, SUCO, TLK1, VRK1, HFM1, AP5M1, TBK1, AHI1, MSH3, MICAL3, WAC, NBR1, ZNF652, GALNT1, LCA5, KMT2E, ABCC9, ADGRG6, FGFR2, RIPOR2, TMEFF1, STAG2, KIF13A, CEP85, ESRRG, VRK2, HNRNPR, DKK3, DDHD1, ACSL3, MALT1, CYRIB, HIF1A, GIGYF2, FSIP1, PLEKHA3, SYNE2, TOX3, NFIX, EIF2A, TAOK3, UBE4A, ITGA8, ATAD2, PNPLA8, AGPS, GBF1, RHEB, BRWD3, USP34, TASOR2, ZNF248, MTUS1, TTC3, CCDC18, CEP63, ANKIB1, SKAP2, SMAP1, RAB8B, LUC7L3, GRHL2, SUGCT, SCEL, KIF27, CD109, SESTD1, HERC1, FAM228B, CIP2A, MNS1, KIF16B, MARK1, SENP6, PHF20, UBE3A, ZDHHC21, SYTL4, MCTP2, DNAJC2, WDPCP, VPS13C, SFMBT2, RNF115, RGL1, FAP, TRDN, ATF7IP, STARD7, FBXW8, DIAPH2, FBXO38, ATAD2B, SRGAP1, GTF2I, CSNK1G3, CGNL1, ATRN, MSRB3, ARHGAP28, IFT80, SMAD1, FHOD3, APP, YIPF5, BAZ2B, PHF21A, CSPP1, PRRC2B, KLF8, BMPER, CHAF1B, CNKSR3, XPO5, KLC1, RABGAP1, EML4, MARK3, ARHGAP10, MIER1, NAA35, PUS7, CACHD1, SMC5, AMFR, ABI3BP, PIEZO2, UXS1, GOLIM4, SMC6, PDCD6IP, SBF2, NAP1L4, ATXN10, COPS4, TGFBR1, TNPO1, SMAD2, LARP1B, MGA, IBTK, ZEB1, ZNF385D, CEP85L, R3HDM1, FGL1, PTPRM, SRBD1, DIAPH3, SOS2, STK3, ACAT1, SACM1L, SSBP2, TGFBR3, BRD10, FGFR1OP2, CCDC112, ADAMTS12, ADAP2, ZCWPW2, TOX, ATRNL1, JAM2, RCOR1, PANK3, NSF, CDC42BPA, RBM5, USP25, FAM185A, ARHGAP32, MTHFD1, ZNF451, EBF1, TEX9, LRRCC1, EIF4G3, UVRAG, MBD4, CCDC6, THADA, PTPRZ1, EPHA4, CREB5, OTUD4, TRMT11, EZH1, MIA2, IFT74, ARHGAP6, VPS13B, RB1, RNF150, WHAMM, TANC2, MYCBP2, ZNF638, FAM13B, CHD1, GLI3, ELF4, DOCK11, MAN1A2, CAST, ZRSR2, SUPT3H, SNX4, SLAIN2, UBE2Q2, WDR70, OTUD6B, PYROXD1, ADAMTS19, DZIP3, GINM1, GPC3, COL12A1, SPATS2L, MVB12B, ISM1, DNAI4, SDCCAG8, PHF10, IMPG2, KANSL1L, CCDC171, IL33, APBB2, GPCPD1, VCAN, RBMS1, RPAP3, ASAP2, GFM1, TPST1, TBC1D19, RNF13, LVRN, DLG1, CIBAR1, HADH, ARID4A, TOR1B, RPS6KA3, CNTLN, FXR1, IQCB1, ARIH1, CEP112, RPS6KA1, APAF1, ZNF114, ZNF827, GNAQ, SLC26A7, FKBP9, ITFG1, RPAP2, HBP1, CCDC186, ACAP2, AAK1, HECW2, BRCC3, AGTPBP1, SEMA3A, PARG, DYNC1LI1, ADGRL3, UTP18, OTUD3, KIF3A, TOP2A, PLCB1, YES1, NPAS3, EML5, SUCLG2, EML6, MAP9, RANBP17, FCHSD2, GUCY1A2, TICRR, TMLHE, KAT7, PRDM5, IRAK3, TRPS1, KIF5B, WDR76, SOX6, LRRFIP2, FRMD4A, LAMA1, NAB1, HACE1, SRGAP2, CCDC90B, FBXL17, MIB1, CCDC88A, LAMB1, KCNN2, RASEF, ORC2, TET1, ADAMTS9, FAM3C, RUNX1T1, TOMM70, TDRD3, CTNNAL1, ITGA6, PPP2R2A, MBTPS2, ARHGAP12, NRDC, SMC4, STXBP3, NOC3L, BCAT1, KRR1, ARHGEF12, ASAP1, DNAI7, SLC4A7, ATE1, MLLT3, SHTN1, CDC14B, SCML2, CDK5RAP2, ANO6, ARHGEF7, PLSCR1, TRIM24, PDS5B, NEBL, EXOC6B, SRSF11, DOCK7, BRWD1, AKT3, PRIM2, PGGT1B, RAD50, ALMS1, FER, CLTA, ARL13B, CHM, PPA2, TBC1D12, KMT2C, BICC1, BNC2, ZC3H8, VPS54, EIF5, HMMR, VWA8, SNX29, PREX2, MBD2, CASK, TFDP2, RIC1
Column: 12864_2020_6599_MOESM3_ESM.xlsx-Table_S3C-Unnamed_9

Paper: PMC7048093
